Paper: PMC7985279
Gene lists read by software from the paper's tables and supplementary files (Rummagene). Names were converted to human gene symbols, whatever the organism studied; row order is not kept.

Column: mmc4.xlsx-SCN5A_HUMAN-Case_studies_of_43_unique_interactors_of_SCN5A_Human_Cardiac_Voltage-gated_Sodium_Channel_-_NaV1_5
Caption: Supplementary data 4
Genes (41): PTPN3, WWP2, GAN, UTRN, SMARCA2, ANKS1A, KCND3, YWHAH, KCNJ2, CASK, SNTB1, ACTN2, TCAP, CDK2, CAV3, NEDD4L, TEKT4, ACTN3, FGF13, SNTA1, OGT, RANGRF, ACTN4, PKP2, FGF11, ANXA2, ALB, SNTB2, PINK1, FGF12, ANK3, NEDD4, CRYAB, DPP10, CXADR, ZMYND19, DSG2, BANP, DLG1, EMC9, ACTN1

Column: mmc3.xlsx-gpcr-HGNC_Symbol
Caption: Supplementary data 3
Genes (387): GPR45, TACR2, MC5R, VIPR1, GCGR, CYSLTR2, MCHR2, CXCR1, PTGDR2, MRGPRE, PTGER3, TAS2R7, SSTR1, GPR75, TRHR, HTR2B, LPAR2, GABBR2, PTH1R, GPR22, PTGDR, OPN1LW, PRLHR, TAS2R45, GPR143, TAS1R3, GRM5, GPR176, MRGPRX2, GPR20, CALCR, GPR12, ADGRA1, GPRC5D, GPR173, CXCR2, GPR142, GHSR, P2RY8, GLP2R, GPR148, LPAR1, OPRD1, TAAR8, GALR1, FZD8, GPR153, GPR88, FZD10, P2RY1, ADCYAP1R1, MTNR1B, GPR152, CALCRL, ADGRF5, CXCR5, GRM2, S1PR4, ACKR2, FZD2, ACKR4, FFAR4, HCAR3, GALR3, P2RY10, TAS2R46, GRM7, PTAFR, TAS2R42, MRGPRF, SSTR3, GPR18, EDNRB, GPR85, NMUR1, S1PR1, CHRM5, S1PR5, FZD7, AVPR1B, CMKLR2, MRGPRG, NPFFR2, HRH3, TSHR, HTR2A, C5AR2, TAS2R9, ACKR1, MRGPRX1, ADGRD2, TAS2R40, CCR1, LTB4R2, QRFPR, GPR6, NPY5R, NMUR2, P2RY6, GHRHR, GPR139, ADRA1B, FZD3, RXFP2, FZD9, GPR151, F2RL3, PTGFR, CCR6, GPR19, AGTR2, GPR101, HTR7, TAS2R20, GPER1, CX3CR1, SMO, GPR37, TAS2R31, VIPR2, TAS2R3, SUCNR1, UTS2R, SSTR2, GPR150, GPR161, GPR61, ADGRB1, GPRC6A, HTR4, GPR141, OPN4, OXER1, TAS2R60, GPR107, MRGPRD, DRD2, HTR1B, FZD5, AVPR2, SSTR4, HTR1F, GPR4, OPN3, TAS2R4, P2RY12, C3AR1, CMKLR1, LGR6, F2RL2, GRPR, HTR1A, TAS2R14, GPR27, GPR183, P2RY4, ACKR3, CCKAR, BRS3, RXFP1, TAS1R2, ADGRG3, CYSLTR1, GPR137, GPR15, FPR3, GPR31, GPR32, AVPR1A, FSHR, CNR2, TAAR5, GPR68, OPRL1, KISS1R, CCKBR, ADRA2A, P2RY14, OXTR, NPFFR1, GPR174, TACR3, GPR135, CCR8, GPR149, TACR1, PTGER1, GPR87, ADORA3, OPN1MW, GPR37L1, BDKRB1, NPBWR1, CHRM2, GPR39, FZD4, GPR25, F2R, MCHR1, CNR1, PTH2R, CXCR6, GPRC5C, LPAR5, ADGRL3, ADGRA2, ADRA2C, FFAR1, GPR158, TAS2R50, TAS2R1, ADGRG6, GPR33, MRGPRX4, ADGRF1, GPR84, EDNRA, GPBAR1, RXFP4, GPR156, PTGER4, GNRHR, FFAR3, ADGRG2, ADGRF3, TAAR9, SCTR, GPR82, LPAR4, NPY1R, OPRM1, HRH1, OPN5, ADGRB2, ADGRL4, GPR78, GPR52, GPR132, LTB4R, GPR65, GPR157, GLP1R, GPR63, GPR26, DRD3, GPR17, CCR10, HTR6, DRD4, S1PR3, TAS2R19, GPR21, NPY4R, GPR50, MRGPRX3, AGTR1, CCR2, ADGRE1, ADRB2, CCR3, TAS2R30, OPRK1, ADGRG5, MC1R, GRM6, TAAR1, CASR, HRH2, ADGRF4, RHO, MLNR, OPN1SW, HCRTR2, GPR162, C5AR1, APLNR, HCAR2, GRM4, HTR2C, SSTR5, ADRA2B, GRM3, GPR119, TAS2R16, GRM1, DRD5, PROKR1, MC4R, CCR9, P2RY11, TAS2R38, GPR35, TAS2R10, GPR83, CRHR1, MC2R, FPR2, NTSR1, GRM8, CCRL2, LGR5, GPR55, GPR62, NPSR1, MC3R, ADRA1A, LPAR3, PTGIR, TAS2R8, P2RY13, TAS2R13, CHRM1, PROKR2, GPR146, TAAR2, OXGR1, CCR5, XCR1, ADGRL2, GPR34, PTGER2, CHRM3, TAS2R41, HTR5A, ADORA2B, ADGRE3, MAS1L, ADGRE5, LGR4, HTR1E, DRD1, NMBR, ADGRA3, BDKRB2, HCAR1, GPR42, TAAR6, TAS2R43, FFAR2, GPR160, GPRC5B, FZD1, GPRC5A, CRHR2, ADGRD1, TAS2R39, CXCR4, LPAR6, ADGRG7, FZD6, MTNR1A, ADGRB3, GPR3, LHCGR, ADGRL1, CXCR3, TBXA2R, HRH4, F2RL1, NPBWR2, S1PR2, ADRB1, HTR1D, ADRB3, ACKR5, HCRTR1, GIPR, ADRA1D, TPRA1, P2RY2, CHRM4, GABBR1, NPY2R, ADGRG1, GPR171, FPR1, TAS2R5, MAS1, RXFP3, CCR4, ADORA2A, ADORA1, CCR7, ADGRE2, GALR2, TAS1R1, NTSR2

Column: mmc3.xlsx-vgic-HGNC_Symbol
Caption: Supplementary data 3
Genes (134): KCNK4, KCNA5, KCNQ2, KCNC3, KCNK17, PKD2L1, KCNK13, KCNJ9, CNGA2, KCNN2, CATSPER1, TRPV5, TRPM2, KCNG1, TRPV1, KCNK10, KCNA6, HCN4, KCNG3, CATSPER4, KCNT2, TRPA1, CNGA3, KCNJ12, KCNJ3, KCNJ1, KCNS2, CNGB1, HCN1, KCNK3, CACNA1S, TRPM1, KCNN1, KCNA2, TRPC7, KCNV2, KCNH1, KCNK15, SCN9A, KCNK6, KCNK5, TRPV6, KCNN3, SCN8A, KCNA4, KCND1, KCNH3, KCNK12, TRPM6, KCNQ5, KCNS3, CNGB3, TRPC3, CATSPER2, KCNB2, KCNQ4, KCNJ11, KCNC1, KCNH4, KCNG4, SCN10A, KCNH5, KCNK1, KCNF1, TRPM7, KCND3, KCNQ3, TRPC1, KCNJ14, TRPC5, KCNS1, KCNJ15, HCN2, SCN11A, SCN4A, TRPV4, KCNA10, KCNB1, KCNK7, KCNJ4, MCOLN2, PKD2, CACNA1D, KCNJ2, KCND2, SCN5A, KCNG2, MCOLN3, KCNU1, KCNMA1, KCNJ5, KCNA3, TRPM8, KCNK2, KCNJ10, CNGA1, TRPM4, KCNH7, SCN1A, KCNQ1, KCNC4, KCNK16, KCNA7, HCN3, KCNJ8, KCNH8, KCNH6, KCNN4, SCN2A, MCOLN1, CNGA4, TRPC4, TPCN1, KCNK18, CATSPER3, KCNJ16, TRPM3, CACNA1F, TRPC6, KCNV1, TRPM5, SCN3A, KCNH2, TRPV2, KCNJ6, KCNK9, PKD2L2, KCNT1, KCNC2, TPCN2, KCNJ13, KCNA1, TRPV3, HVCN1

Column: mmc3.xlsx-lgic-HGNC_Symbol
Caption: Supplementary data 3
Genes (77): HTR3A, CHRNA4, GRID2, GRID1, GABRA3, GRIK4, GABRA5, GRIN1, SCNN1A, HTR3D, CHRNA3, GRIN2C, GABRB3, CHRNA6, CHRNB3, CHRNB2, GABRE, GLRB, P2RX6, GRIK1, P2RX3, CHRNA10, P2RX7, GABRR3, CHRNA1, GRIA4, GABRQ, GABRP, CHRNA7, GABRB1, SCNN1G, ASIC3, GABRG1, ASIC2, CHRNG, GABRD, SCNN1B, CHRNA5, CHRNE, SCNN1D, GRIA3, ASIC1, CHRNA9, GLRA2, GABRA1, GABRG3, ZACN, GABRB2, GABRA2, GRIN3A, GABRG2, CHRNB4, GRIN3B, GABRR1, GLRA1, CHRND, GRIK2, GABRR2, GRIA2, P2RX5, GRIN2B, GRIA1, P2RX4, GRIN2A, GRIK5, CHRNA2, GABRA6, HTR3B, CHRNB1, GABRA4, P2RX1, GRIK3, P2RX2, GLRA3, HTR3E, HTR3C, GRIN2D

Column: mmc3.xlsx-other_ic-HGNC_Symbol
Caption: Supplementary data 3
Genes (51): GJB5, ORAI3, AQP6, GJE1, CLCN2, AQP2, AQP8, AQP11, AQP7, AQP5, CLCNKA, AQP1, GJA3, GJB4, AQP4, CLCN1, AQP9, PANX2, AQP3, GJA1, PANX1, CLCN5, GJB1, CLCN3, GJD4, GJA5, CLCNKB, GJB7, AQP10, CLCN4, GJA4, CFTR, GJB3, GJA8, NALCN, GJC3, GJB6, GJC2, GJA10, GJD3, ORAI1, ORAI2, GJD2, GJA9, ANO1, CLCN7, PANX3, MIP, GJC1, GJB2, CLCN6

Column: mmc3.xlsx-catalytic_receptor-HGNC_Symbol
Caption: Supplementary data 3
Genes (209): PRLR, TEK, PTPRO, IL2RG, EPHA10, RYK, ACVR1B, IFNGR2, EPHA3, IL1R2, BMPR1A, ITGAL, ITGAV, IL12RB1, ITGAD, ERBB2, NTRK2, BMPR1B, TLR1, EPHB1, EPHB2, ITGB7, KIT, ITGB1, ALK, IL6R, TLR9, ACVR2A, GUCY2D, IL23R, LEPR, NTRK3, TNFRSF18, ITGB8, PTPRA, MET, PTPRH, PTPRC, IFNAR2, LTBR, ITGA7, TGFBR2, ACVR1, IL2RB, IL5RA, EDA2R, GHR, FGFR2, TNFRSF10A, EPHB4, IL20RA, ROR2, TNFRSF11A, IL17RB, SIGIRR, INSR, TNFRSF21, LMTK3, ITGAE, MERTK, NPR2, IL36R, IGF1R, IL21R, DDR1, CRLF2, IL2RA, ITGAX, PTPRR, ITGA2B, AXL, CSF1R, EPOR, IL6ST, IL22RA1, ITGA10, GUCY2F, ACVRL1, PTPRJ, ITGA2, EDAR, FGFR3, IL17RA, TIE1, TLR10, FLT1, FLT3, PTPRK, IL17RC, TNFRSF1B, TNFRSF1A, EPHB6, TLR6, TNFRSF17, TLR2, EPHA8, GFRAL, EGFR, ROR1, MPL, IL4R, TLR4, EPHA5, NTRK1, FGFR1, ERBB4, PTPRB, TNFRSF12A, LTK, NGFR, IFNLR1, ITGA11, IL33R, ITGB5, EPHA7, IFNGR1, IL13RA1, CD27, ERBB3, TLR5, PTPRS, ACVR2B, TNFRSF13C, KDR, DDR2, ITGA8, IL3RA, TNFRSF25, CSF2RA, ITGA3, EPHA2, IL7R, ITGA9, TGFBR1, ITGB2, IL13RA2, ITGA5, ACVR1C, PDGFRA, LIFR, OSMR, TYRO3, IL17RE, TLR8, TNFRSF19, MUSK, EPHA6, PTPRE, EPHA4, EPHA1, IL27RA, NPR1, MST1R, ITGAM, PTPRN2, LMTK2, STYK1, ITGA4, AMHR2, TNFRSF14, IL11RA, IL17RD, RELT, IL10RA, ITGB3, ITGA1, FAS, PTK7, PTPRN, TNFRSF8, ITGB4, NPR3, LMTK1, CSF2RB, ITGB6, CD40, TNFRSF13B, CSF3R, FLT4, FGFR4, TNFRSF10B, TLR7, TNFRSF9, IL15RA, TNFRSF10D, INSRR, IL12RB2, IL20RB, PTPRT, PTPRM, TGFBR3, EPHB3, IL18R1, IL10RB, PTPRD, IFNAR1, PTPRU, RET, GUCY2C, ITGA6, IL9R, PTPRG, PTPRF, BMPR2, TNFRSF4, PDGFRB, TLR3, IL31RA, IL1R1

Column: mmc3.xlsx-enzyme-HGNC_Symbol
Caption: Supplementary data 3
Genes (175): DAGLB, ENTPD2, ADAM29, ADCY1, ADAM30, FAAH, CYP7B1, CERS3, CPD, CYP46A1, TMPRSS11D, NAALADL1, ABHD12, ACE, PCSK7, NAALAD2, CA9, ECE1, DUOX2, CYP3A4, ADAM11, CERS5, ST14, CYP4F11, ADAM22, CYP26C1, ENTPD1, DEGS1, GGCX, ADCY6, TMPRSS2, HSD17B2, KDSR, NOX3, PTGES2, PISD, SPTSSA, UGT1A1, CYP4X1, ABHD6, PLPP3, ENPEP, ADCY8, VKORC1, ERN2, TYR, FAP, DPP4, CYP4F3, PDE3A, EIF2AK3, VRK2, ADCK2, DAGLA, MMP15, LNPEP, MAOA, DGAT1, CERS6, CYP39A1, CYP4F22, TMPRSS6, ADAM19, PLPP1, MOGAT2, SGMS1, PSEN1, MME, AOC3, UGCG, ADCY4, SPTLC2, HSD11B1, PTGES, ERN1, CYP4Z1, CERS2, MMP23B, ADAM20, ADAM33, ADAM18, PINK1, CERS4, COQ8B, CYP4V2, ADAM28, CYP20A1, SMPD2, LVRN, FURIN, TPO, CYP7A1, PLPP2, CYP4F8, CERS1, FAAH2, CYBB, IYD, TPSG1, PLA2G6, DMPK, NOX5, ADCY5, FDFT1, ADCK5, ADAM21, SGPP1, NOX1, ADAM17, PSEN2, MMP16, SPTLC3, COMT, ERAP1, ADAM32, HSD3B2, RCE1, CA14, BACE1, SAMD8, SGPP2, ADCY9, HMGCR, ADAM2, DHODH, PRSS8, DBH, TBXAS1, ADAM9, SPTLC1, ACE2, SPTSSB, ADAM7, ADAM12, CYP4F12, KMO, SGPL1, ADCY7, SGMS2, LTC4S, ADAM23, ERAP2, TAOK2, ACER1, ASAH2, MMP24, PCSK4, MBTPS1, CYP51A1, ADCY3, CYP8B1, ANPEP, PDE3B, TRHDE, ADAM15, ADCY2, CYP19A1, SRD5A2, ADAM8, ADAM10, BACE2, CA12, ACER3, DUOX1, CYP2U1, FOLH1, COQ8A, SMPD4, ACER2, MMP14, MAOB, PTGIS, NOX4, MGAM, DEGS2

Column: mmc3.xlsx-transporter-HGNC_Symbol
Caption: Supplementary data 3
Genes (501): SLC19A1, SLC25A18, SLC25A17, ABCD3, SLC25A46, SLC67A1, SLC26A1, SLC26A7, ATP1B1, ATP2C2, ATP1A1, SLC26A8, ATP11B, SLC25A2, SLC6A19, TUSC3, SLC35D3, SLC39A9, SLC35E1, SLC52A3, SLC7A2, SLC47A2, SLC38A6, SLC18A2, ATP9A, ATP10B, SLC35F3, LETM2, SLC4A2, MT-ATP6, SLC35A1, SLC39A14, FXYD2, SLC4A11, SLC35F4, SLC4A7, SLC6A4, SLCO2B1, SLC4A3, MTCH1, SLC13A5, SLC22A24, SLC22A9, SLC39A6, SLC10A3, SLC15A3, SLC38A10, SLC44A1, SLC25A4, SLC38A1, MFSD2A, SLC6A12, SLC22A10, SLC25A13, SLC31A1, SLC32A1, SLC25A51, ABCA9, SLC2A4, SLC16A1, SLC7A4, SLC23A1, SLCO1A2, ABCB4, SLC35E2B, SV2A, SLC8A1, SLC25A36, SLC1A3, SLC39A13, SLC25A24, SLC22A13, SLC25A12, SLC38A11, ATP1B2, SLC31A2, SLC25A28, SLCO4A1, SLC9A7, SLC16A8, ATP2C1, SLC5A12, SLC16A2, SLC22A15, SLC25A37, SLC2A5, SLC35D1, SLC22A6, SLC6A7, SLC34A1, ABCB5, SLC30A2, SLC8A3, SLC38A8, SLC17A2, ABCA8, SLC43A3, SLC24A2, SLC16A7, SLC35G5, SLC22A5, SLC2A12, SLC38A2, SLC33A1, ABCB7, SLC13A1, SLC17A6, SLC46A1, SLC4A1, SLC6A1, SLC23A3, MAGT1, SLC36A4, ABCA3, NPC1, ATP7A, ATP9B, SLC28A3, ABCC11, MTCH2, SLC7A3, ANKH, SLC27A4, SLC25A19, SLC27A1, SLC28A2, SLC30A7, ABCC5, SLC7A14, SLC16A14, ATP6V0E2, SLC35C1, SLC26A9, SLC35F6, ABCA6, ABCC12, SLC38A4, SLC11A1, SLC30A3, SLC25A33, SLC4A5, SLC38A3, SLC25A39, SLC34A2, ATP6V0B, SLC5A9, SLC22A7, SLC22A2, SLC30A4, SLC22A11, SLC17A3, SLC22A14, MPC1L, SLC1A2, SLC2A9, SLC35A4, SLC25A30, ATP6V0A2, ABCD1, SLC17A7, SLC35A3, SLC12A4, SLC22A23, SLC25A14, ATP6V0A1, SLC18A1, SLC45A3, SLC4A9, SLC24A4, SLC6A14, SLC16A6, SLC30A1, SLC6A15, ABCB10, SLCO1B1, SLC25A53, SLC5A2, SLC4A4, SLC16A4, SLC39A7, ABCG4, ATP1A3, TAP1, SLC9A8, ABCC10, SLC10A4, SLC60A2, SLC13A2, ABCC2, SLC41A1, SLC35A5, SLC2A8, ATP8A2, SLC37A4, SLC10A2, ATP6V0C, SFXN5, SLC38A9, SLC7A11, ATP4A, SLC7A6, SLC38A7, SLC2A6, SLC25A15, SLC6A2, SLC13A3, ATP1B3, SLC9A1, LETM1, ABCA10, SLC44A3, UCP2, SLC25A31, SLC35G4, SFXN1, SLC37A3, SLC16A3, SLC26A3, SLC25A1, SLC36A3, ATP8B2, SLC41A3, SLC12A3, SLC39A10, ABCC9, SLC6A3, SLC29A2, SPNS3, NIPAL4, ATP8A1, ABCA5, ABCG1, SLC19A3, NPC1L1, SLC44A2, SLC36A2, SLC30A10, SLC3A1, ABCG5, SLC26A4, SLC9C2, NIPA1, ATP1A4, SLC45A2, TMEM165, SLC39A11, SLC25A45, SLC28A1, SLC6A5, SLC10A1, SLC2A13, MT-ATP8, SLC12A5, SLC35B2, SLC25A10, SLC5A11, MPC2, ABCC3, SLC20A2, SLC15A2, SLC30A9, SLC6A6, SLC25A20, ATP6V0E1, ATP12A, ATP8B4, NIPAL3, SLC7A9, SLC60A1, SLC10A5, SLC49A4, SLC25A42, SLC22A31, SLC27A6, SPNS1, SLC47A1, SLC29A1, SLC35F2, SFXN2, SLC5A3, SLC35B1, SLC25A44, ABCC1, SLC35H1, SLC10A7, SLC35E3, SLC25A34, SLC22A25, SLC5A5, SLC5A6, ATP7B, SLC2A1, SLC37A1, SLC48A1, SLC6A8, SLC1A1, SLC2A11, SLC19A2, SLC43A2, SLC5A7, ABCB11, SLC30A8, SLC51A, SLC45A1, SLC6A16, SLC45A4, SLC26A6, SLC6A17, SLC44A4, ATP5MF, SLCO3A1, SLC5A10, SLC2A7, SLC26A11, SLC27A5, SLC2A3, SLC16A9, SLC5A8, ABCB8, SLC34A3, SLC22A16, SLC22A3, SLC17A9, SLC35E4, ATP2A3, SLC5A4, SLC25A16, SLC6A18, SLC6A9, XPR1, SLC16A12, SLC9A2, SLC27A3, SLC52A1, SLC22A4, SLC18B1, SLC39A3, SLC39A12, SLC15A4, SLC39A2, RHCG, SLC30A6, UCP1, SLC1A5, SLCO4C1, ABCA7, RHBG, SLC16A13, SLC16A5, SLC25A23, SLC40A1, SLC38A5, SLC22A17, SLC24A1, SLC24A3, SLC5A1, SLC25A43, SLC35G3, SLC17A4, SLC35A2, SLC22A1, SLC1A4, SLC50A1, SLC29A3, SLC16A11, ATP2B3, SLC9A4, MFSD2B, SLC36A1, SLC25A27, SLC35B4, SLC29A4, MPC1, SLC9B2, NIPAL1, ATP2B2, TAP2, SLC6A13, SLC24A5, SLC27A2, SLC1A6, ABCG8, SLC17A5, SLC4A10, SLC17A8, ABCB1, ATP8B3, SLC7A7, SLC35G6, NIPA2, SLC6A20, ABCC8, SLC35G2, SLC12A2, SLCO5A1, ATP8B1, SLC7A8, SLC9B1, SLCO2A1, SLC25A48, SFXN3, SLC39A5, SLC14A1, SLC14A2, SLC25A47, SLC26A5, SLC25A6, SLC12A6, SLC35B3, SLC13A4, SLC9A6, SLC25A40, SLC44A5, SLC7A10, SLC26A2, SLC18A3, ATP10A, SLC41A2, SLC25A38, SLC25A35, SLC25A52, FLVCR1, SLC22A12, SLC12A1, SLC49A3, SLC35F5, SLC35F1, ABCB6, SLC25A29, SLC23A2, SLC7A5, SLC12A7, SLC51B, SLC22A8, SLC8A2, SLC1A7, ATP2A2, SLC7A1, RHAG, ATP1A2, SLC61A1, FLVCR2, SLC3A2, ABCD2, SLC20A1, ATP10D, SLC25A21, SLC7A13, ATP2B4, SPNS2, SLCO6A1, SLC46A2, SLC25A25, ATP4B, SLC25A32, SLC25A11, SLC9A3, SLC10A6, SLC15A1, SLC16A10, SLC46A3, TCIRG1, LETMD1, SLC6A11, SLC12A9, ABCB9, SLC2A2, SLC11A2, SLC37A2, SLC9A9, SLC9A5, SLC25A26, SLC25A22, SLC8B1, ATP2A1, UCP3, SLC52A2, SLC2A10, SLC25A5, SLC9C1, SLC17A1, NIPAL2, SLC2A14, SLC43A1, SLC12A8, ATP6V0A4, SLC25A41, SLC4A8, ATP2B1, SLC35D2, SLC39A8, SLC25A3, ABCC4, ATP11A, ABCC6, ATP11C, SLC35G1, SLC30A5, ABCG2, SLC39A4, SLC39A1

Column: mmc3.xlsx-other_protein-HGNC_Symbol
Caption: Supplementary data 3
Genes (78): TACSTD2, NECTIN4, CD86, ICOS, CD37, MCAM, CD80, CD28, BTNL8, CLEC4E, PVR, PDCD1, CLEC12A, SIGMAR1, CLEC4A, SIGLEC8, FCAR, CD300A, CD36, CD38, ILDR2, CD276, NOTCH4, FCMR, LILRA4, CD74, TSPO, TPBG, KLRC1, NRP1, CLEC6A, CD19, PVRIG, BCL2, FCGRT, ENG, CD22, BTN3A1, LILRB1, TIGIT, CD6, MCL1, RTN4, CD3E, ADIPOR1, HAVCR2, MS4A1, CD209, CLEC7A, BTNL3, MS4A2, BCL2L1, FCER2, CD47, ADIPOR2, KIR3DL2, CD1D, CD33, FCER1G, SLAMF7, CD79B, LRRC32, FCGR3A, CD4, CD2, SIRPA, SELP, TMEM97, VSIR, LAG3, AGER, LAIR1, NCAM1, STING1, LINGO1, SEMA4D, FCER1A, CTLA4
